Gene lists read by software from the paper's tables and supplementary files (Rummagene). Names were converted to human gene symbols, whatever the organism studied; row order is not kept.

Genes (15): CCL11 CCL13 CCL20 CCL21 CCL25 CCL26 CCL28 CCL5 CXCL10 CXCL11 CXCL13 CXCL14 CXCL9 IL27 PF4
Column: pnas.202304087.nxml--CKs
Caption: 5A. N bound human CKs with high affinity, ranging from micromolar to nanomolar affinities (**Table 2**)  Kinetic analysis of HCoV-OC43 N protein binding to human CKs by BLICCL5CCL11CCL13CCL20CCL21CCL25CCL26CCL28CXCL4CXCL9CXCL10CXCL11CXCL12αCXCL12βCXCL13CXCL14IL27

Paper: PMC10334784
